Paper: PMC11761126
Gene lists read by software from the paper's tables and supplementary files (Rummagene). Names were converted to human gene symbols, whatever the organism studied; row order is not kept.

Column: 13353_2024_876_MOESM1_ESM.pdf-0-Transcript; 13353_2024_876_MOESM1_ESM.pdf-0-SYMBOL
Genes (18): ABCA3 ABCC11 AGR2 ALCAM ALDH3B2 APOD AR ARHGEF38 CYB5A ELOVL5 FOXA1 GSTM3 KCNE4 MCCC2 MUCL1 PRR15L RND1 SPDEF

Column: 13353_2024_876_MOESM1_ESM.pdf-1-ENSG00000115648; 13353_2024_876_MOESM1_ESM.pdf-1-MLPH
Genes (18): ABLIM3 ACOT4 ARHGAP40 CAPN13 GRIN1 HSPA2 IGSF22 LDHD MAPK10 MPV17L MSX2 NUDT4B PIP PLA2G4F PTK6 TMEM45B TSPAN15 UGDH

Column: 13353_2024_876_MOESM1_ESM.pdf-2-ENSG00000169026; 13353_2024_876_MOESM1_ESM.pdf-2-SLC49A3
Genes (13): AKR1B15 ALOX15B CLCA2 CYP4F12 GSTM5 HPGD MOGAT2 ST6GALNAC1 STEAP4 TMEM86A ZBTB16 ZNF350 ZNF613

Column: 13353_2024_876_MOESM1_ESM.pdf-4-ENSG00000240499; 13353_2024_876_MOESM1_ESM.pdf-4-CADPS2-AS
Genes (12): CRAT CROT F2RL1 FAM234B FAM240C FMO4 KRT10 OLFML3 PXMP4 SCD SCP2 SYTL2
